Paper: PMC4138114
Source: Rummagene, which extracts columns of genes from supplementary tables. Genes are given as human symbols even where the study used another organism, and not in the table's order.

Column: pone.0104694.pdf-1-Gene_location; pone.0104694.pdf-3-Gene_location
Genes (8): MT-CO1, MT-ND3, MT-ND1, MT-ND4, MT-CO3, MT-ND5, MT-CO2, MT-ND2

Column: pone.0104694.pdf-2-Gene_location
Genes (9): MT-ND4, MT-CO1, MT-CO3, MT-ND5, MT-ND6, MT-ND2, MT-ATP6, MT-ND4L, MT-ND3

Column: pone.0104694.pdf-4-Gene_location
Genes (6): MT-CO3, MT-ND1, MT-ND5, MT-CO1, MT-ND4, MT-ND2

Column: pone.0104694.pdf-6-Gene_location
Genes (8): MT-ND4, MT-CO3, MT-CO2, MT-ND3, MT-ATP6, MT-ND2, MT-ND1, MT-ND5

Column: pone.0104694.pdf-7-Gene_location
Genes (8): MT-ND4, MT-ND5, MT-CO1, MT-CO3, MT-ND3, MT-ATP6, MT-CO2, MT-ND1

Column: pone.0104694.pdf-8-Gene_location
Genes (5): MT-ND5, MT-CO1, MT-ND3, MT-ND2, MT-ATP6
